Source: Rummagene, which extracts columns of genes from supplementary tables. Genes are given as human symbols even where the study used another organism, and not in the table's order.

Genes (10): ACTB, CXCL10, DNMT1, DRD1, DRD2, GAD1, GAPDH, MTR, PENK, TET1
Column: v1.xml-Table_1-Gene_name

Paper: PMC6916731
